Gene lists read by software from the paper's tables and supplementary files (Rummagene). Names were converted to human gene symbols, whatever the organism studied; row order is not kept.

Genes (118): HLA-DPB1, MST1, TMC3, PKHD1L1, B3GLCT, EGFL8, CRYBA4, CCDC125, HTR3D, COQ2, KRT31, TLR10, CEP250, RBKS, NIT1, ACSL3, WNT9A, TPO, CLYBL, NDUFA5, PKD1L2, KNG1, THNSL2, PHYKPL, CYTH1, ZSWIM1, CCDC198, PDIA2, SLC5A4, ZAN, STARD6, IL33, VIT, U2SURP, KIAA1755, NALCN, IL36R, HMCN2, FLG, ZIM3, OR1J1, SCN7A, CFAP46, PSRC1, DDX4, NDUFB2, LRRC9, TRIM4, FAM81B, DCHS2, KRTAP4-8, UGT2A1, SULT1C3, KRT27, TXNRD2, CPLANE1, MIER3, ANPEP, MMP10, TSN, ZNF780B, SLC60A2, TATDN3, KRT76, AMZ1, ZNF77, ANKS1B, OR8K3, PLA2G7, PPEF2, PLAAT1, CIAPIN1, ABCC11, HSPA9, PCDHB7, ABCC12, DNAH7, LPA, PLEKHH1, MUC19, JMJD8, DGKH, CEP104, RIMS1, ACOXL, CAPN9, MMP8, ACSM4, CDHR3, CES5A, ZNF100, BMP1, TTLL3, SRP19, IFNA5, CLHC1, FBLN1, TMEM209, IL20, ESAM, CDKL2, DNHD1, MATN2, GJA10, CHEK2, FAN1, SLC26A5, IFIH1, PACRGL, EPHB6, PTH2R, MUCL1, AARS1, SCGN, DCDC2C, RHOBTB3, PSG4, PCDHGA10
Column: NIHMS61402-supplement-Supplementary_Table_5.xlsx-Sheet1-Gene
Caption: variants. We also observed a 1.8-fold enrichment (p=0.04) of rare (MAF<5%) biallelic LoF variants (**Supplementary Table 5**)

Genes (1229): TRIP10, SPIN3, TRAF6, PTPRT, IGBP1, CHRNA4, STAG2, CAMK2B, MUC12, GFOD1, LARP6, IL17RC, PPP4R3A, MACROH2A1, SACK1H, ATM, ZDBF2, EBF3, FGF5, UPF2, PTPN11, TRIOBP, POGZ, B4GALNT4, CRY2, DRD2, ACAP2, VANGL1, CTBP2, PLA1A, HECTD1, DIPK2B, ECT2L, PRRC2B, ALDH1L1, SREBF1, CLCN4, LEF1, MED13L, RBBP6, RSF1, DLGAP1, VWDE, HEATR1, SGPP1, UBR5, PCDHGA4, STIM2, DHX30, OR2C1, KAT6B, GHR, CEP63, IPO9, BRWD1, LRBA, PSMG4, CSTF1, POLA1, DMD, ZNF142, CDK13, MYH13, POU3F3, SCAF4, INPP5J, CHRM4, PCGF2, KCNG3, KIDINS220, RBM47, LRRIQ1, UBL3, TM7SF3, ADGRV1, GGA2, CNOT1, ZNF516, GSTT1, DHX40, TOX, ZNF365, ZBTB1, PLA2R1, CD101, GLIS1, VAPA, VWF, ARRB2, MYOF, ZNF175, SPTAN1, SCN3A, STAT4, TMEM63B, GRAMD1A, MAEA, ERN2, RPTOR, ZEB2, PACS1, OAZ2, COL5A1, UPF1, SYNE2, NEB, NAA10, ALG13, VTI1A, RABGGTB, TRPC5, CAMSAP3, LRRFIP2, IL12RB2, SRRM1, GLRA2, KRABD3, NBEAL2, LYPD2, CHEK1, GLB1, CTSB, NRP1, TBC1D17, CSNK2A1, SCN1A, NDUFV1, LRP2, EN2, CRACD, NOC3L, TSBP1, C4BPA, D2HGDH, SMAD6, OR5M1, TNFRSF14, PDS5B, SENP5, ZNF467, SPDEF, BCL9L, PKHD1, WAC, ZNFX1, TEKT5, TMEM45A, SLC45A3, KCNC4, NONO, TNKS, SLAMF9, COL3A1, MYCN, CCDC88A, DPYSL5, SNX11, TRPM7, PKD2L1, ZSCAN25, SRGAP2, UBA1, BCL11A, BPIFB6, GINS2, PFKP, CENPF, MMP19, FYRD1, CDK5RAP1, LRP4, ARHGAP40, RBM23, AFF3, DHX32, IMPDH2, DIS3L, TPRG1, PPP1R9B, TRRAP, SBF2, TMEM42, DEAF1, S1PR4, KANSL1, LIAS, SLC39A12, NYNRIN, BFSP1, CARD14, USP9X, CLCA1, TNRC6A, SVEP1, PHACTR1, DLG4, PRKD1, LOXL4, SMC3, PEX7, HAPLN4, FRMD8, ACACA, MEIS2, ATAD2B, XIRP1, DDX60L, PPP1R13L, COL11A1, MTMR3, TANC2, DIS3L2, VWA2, CASK, PIK3C2B, KLHL36, CUL3, VIP, SET, SLC30A3, PRKDC, CDAN1, ADAMTS9, RDH8, ARRDC4, ATP1A3, BCAM, NR6A1, RUBCN, TLE3, TIMM44, PLA2G15, BTBD9, NSD1, ATG10, SDK1, FAM76B, TSEN2, CLCN6, RASEF, NRXN2, LZTR1, TBL3, CERT1, PABPC1, MCF2L, DTX4, CACNA1G, PARN, HECW2, GAREM2, LAMTOR4, H3-3A, SUPT6H, LENG9, FGFR3, ATP2B1, PYCR2, TSNARE1, DNPEP, WEE1, HOOK3, GNAZ, ARFGEF3, PTPRA, BRAF, RHBDF1, EXOC2, ANKRD17, RIC1, DENND5A, BTNL8, TNPO3, VEZF1, POLR1G, KDELR3, ADNP, WDR45, KCNK3, DSP, DAAM1, CNOT8, TRIM9, GRID1, HELLS, NKX2-2, FGF12, CCT2, MRPL40, SATB2, TOPAZ1, ERCC6L, POR, CA5B, AAGAB, TRIO, OSBPL2, NOP2, SLF2, SEMA3C, STXBP1, GNAO1, TUBGCP6, ZWINT, GZMH, LRMDA, TMEM214, REEP5, ABCD2, ROBO1, ILK, TANC1, TRAK1, FKBP15, LAMA1, MAP3K7, LY75-CD302, GFOD2, G3BP2, ATN1, PSMD3, RIC8B, CACNA1D, SRCAP, NOTCH2, GRIP1, CDADC1, ZNF550, ATP1A1, RPTN, WIZ, RAI1, OR7G2, HOMER1, KCNB1, BNC2, PAX3, KBTBD12, ARID1B, ANKRD50, EIF6, P4HA3, SEC23IP, RBM12, NBN, CBFA2T3, DYNC2I1, KRTAP19-2, SCAP, ZIM2, CAPZA1, TMEM131L, TNXB, PSD2, SOX5, NPAS3, CD274, PARP9, NOBOX, NDUFA9, FBXO16, SEMA7A, STAG1, RP1, TAB1, IFT172, GPC1, ALDH1A3, EPPK1, ASPH, GAPVD1, SLC5A6, WNK1, RTTN, GRIN2B, FRY, ZNF783, ADH4, CD40, SMC1A, BLTP1, CFAP57, CEP85, MYO1F, ARHGAP26, MB21D2, CDKL4, RBX1, MR1, SV2A, SCARB2, EVC2, FBXL19, H2BC5, CDC42BPA, CHD4, EP300, RAB2A, DDAH1, DNAI2, TGM6, MTCL2, RAD51, ARHGAP15, ATRX, OR10K1, LARS1, CEP192, TTC39B, GALC, UBE4B, SETBP1, GGNBP2, ITGB6, BCAS1, HCN1, MIA2, SRRM4, DYRK1B, RBMS1, TSKS, VPS13B, NCKAP5L, HUWE1, SLC6A9, SPHK2, SETD2, NIPBL, RABGAP1L, CALML4, MYO1E, CYP27C1, PI4K2B, CEACAM21, FAM47E, ROBO2, NFAT5, TEKT3, TCF3, MN1, LPIN1, STIL, KLB, PPP1R9A, APOL4, ARHGAP31, H4C3, PDE11A, MYO1G, AIP, SETDB1, FASTKD2, ZNF517, SHC4, ACTN4, ZNF146, PGR, SGCE, IGF2R, F2, PLEKHN1, MAPKBP1, DYRK1A, FBXO22, TBC1D22B, ABCG2, ULK3, SIGLEC9, TBC1D1, BRME1, GOLGB1, TJP3, SGK2, ADD1, ZNF217, PURA, PTPRS, NPAS1, IRGC, TACC2, PLEKHB2, LRRC31, ATP1A2, RICTOR, ITGA9, ATF7IP2, SDK2, PTCHD4, PTPN7, ZNF644, NEK11, NUP107, ETF1, TLR1, NEBL, GLP2R, RAD54L2, SYN2, LAMC1, FBXO21, DMRT3, RAC1, KLHL18, FGFR2, CACNA1E, PUM2, GRHL3, TOP2B, TSLIG3A, BCAT1, GNAI1, EEF1A2, MAP3K9, NIPSNAP1, PLCB4, UMODL1, KDM4B, SIX1, SMAD4, SCNN1D, RFNG, NAMPT, ZNF541, KDELR1, ARHGAP19, ATP6V1B2, ZNF479, GTF2H4, CARMIL1, SLC26A9, WDFY4, SON, VPS50, TMCO5A, ZNF207, FSHR, SPARC, RYBP, GCKR, ADGRA3, PEG3, RPL34, TCTN3, IL18R1, UNC80, SLC30A10, CRB1, EED, FADS3, IHO1, CZIB, KCNJ4, MS4A1, PRPF31, CCDC18, ATP8A1, XYLT1, SLC24A3, FOXK2, CCBE1, NRIP1, SLC3A2, NCKAP1L, BIRC6, CGNL1, CTC1, DPP9, MATN1, ZNF362, FRMPD1, INSRR, HECTD4, ACTN1, FRYL, OPALIN, POMP, SCN2A, RRP8, MTCL3, TNKS2, CPNE4, PEX6, CHD2, TFEC, RTN4RL1, TLK2, DTWD2, CTBP1, KCNH4, SF3A3, PGM3, ZFYVE28, RIPOR3, SETD1B, WDR31, PPP2R3A, ARB2A, EPX, SLC10A7, SLC35F5, ASAP2, OARD1, GABBR2, HOXC10, PCDH10, N4BP1, ECPAS, LPP, LRRC4, RASSF4, ANKRD11, CAPN8, TRIM6, DMXL1, NRXN3, EPS8L3, HMG20B, ACP4, AMPD2, TAF1, SIN3A, IQSEC1, MAPK11, OTOGL, H6PD, CNN2, ZFP69, AGAP1, CUL9, EFCAB8, PACS2, ALDH1B1, PRUNE2, MPDZ, TEAD4, GPR15, SIK3, OGT, PLCH2, NISCH, OR4X2, C4orf50, AARS2, GRM1, ORC1, RTN4RL2, GPR108, NOTCH3, SMARCA4, SLC5A11, DCHS2, KLF12, TDRD1, DNAH8, KRT15, AGO1, DHDH, CACNG3, PPOX, HSPB3, WWOX, NDUFB4, WWC1, RAB31, NAA15, MRPS27, APLP1, ZBTB18, EIF5A2, RFX7, TNFAIP2, SPATA2, FBXO15, ITPR1, KLHL32, EHMT1, KCNMA1, CUX2, SERPINB12, DNAH7, RGSL1, COL11A2, MTOR, INTS10, SSH2, DIPK1B, OR10G4, CCDC39, PPP2R1A, KLHL15, KAT6A, ADGRB2, FIGNL1, ALDH9A1, ATXN2L, PALB2, CEACAM4, OR2L3, SH2D3C, DLG5, CNOT12, KIF5B, CRACR2B, SKIC3, CPSF4, KITLG, LARP7, COL5A3, ARFGEF1, PKN2, DNAAF5, CDC42BPB, RNF145, ADCY3, LY9, LIMCH1, CDKL5, DKKL1, RTF1, RPRD2, CNTNAP4, NOP9, FANCD2, LRIG3, BAZ2B, DNMT3A, BRINP3, CNOT2, KLRD1, TBC1D20, CNNM4, RUVBL2, BCOR, SUSD4, TLE2, TMEM61, DALRD3, HEPH, OR6Y1, MRPL44, TRPM5, GOLGA5, ACTC1, TTC27, LTA, KIAA1549, OR5B3, FAM20B, TRPM2, CHAF1A, RALGAPA2, SLC39A9, ARHGAP35, NHSL1, CD300LF, NUCLEOLIN, UCHL5, PEBP4, KDM6A, DDX39B, SLC2A1, MED28, PDIA3, TTN, SCN8A, AKNA, MYSM1, CASKIN2, ASB16, AFDN, WDR19, PEX19, LRRK1, TMEM232, SCARF2, PITPNM2, ZNF341, CLTCL1, KIF13A, FARS2, IGDCC4, KRT77, SNX22, ITGA6, P3H2, RPGRIP1, ABCA4, NEXN, NELFB, SLC9A3, CYP26A1, SGSM3, RSPH6A, VAC14, TRIP12, RERGL, HNRNPU, TDRD15, MUC16, PHTF2, ZNF740, KMT2B, HPD, DYNC1H1, C2orf42, ABCC3, HIVEP2, RHOBTB2, HRH4, CCNL2, ARID1A, FYCO1, PHF20L1, TFE3, SPTB, SLC39A2, PKD1L1, CHD3, NIM1K, SEC16A, ZNF225, OCRL, NLRP10, CSPP1, ZBTB20, OPCML, PALLD, OR10Q1, OVCH1, ACTL6B, TMTC1, PTCH1, MSL2, BCORL1, CNOT3, MEF2C, CD58, WDR62, BRD10, SYNJ1, GAS2L1, PPM1D, ABCA1, SNRNP200, PRMT2, CFAP61, KIRREL1, GLP1R, RPS6KA3, ARAP1, NCOR1, VPS13D, CPLANE1, HDAC8, MED15, PLEKHA6, PDIA5, DOC2A, DNAH11, OR10H1, LDHA, CTNNB1, CLSTN3, IQCE, CKAP2L, SLC5A10, TTBK1, TTC9C, NKTR, YIF1A, DNAI7, ZNF133, AKR7A3, MTA1, SPAST, DOCK6, SETD5, MYO5B, CACNA1H, MED13, ATXN3, NCAPD3, AFAP1, TCF20, PCDHGA12, VILL, ZZZ3, CASP9, CHRNA10, GNPTAB, SERAC1, CEACAM6, SIRPB1, SKIL, LINGO1, CAMK2A, SHKBP1, WRN, HEXD, GJA10, SCAND3, DYNC1LI2, FOXN4, SIN3B, ASTE1, HSPA9, PAWR, HS2ST1, HSF2BP, OR2T1, CREB1, JOSD1, NOS1, ARHGEF9, CEP95, BHLHE40, AIFM3, TCF7L2, OR5F1, QPRT, ATP10B, CDYL2, INTS14, CREBBP, MEGF8, LEMD2, PLD3, TSPAN12, COL2A1, ANK2, DHX36, CCDC40, GABRA3, DCAF7, MED12, TXNDC12, JADE1, ATP11C, ODC1, RNF26, MGAT5, FNDC7, KMT2A, AP4M1, TOB1, PSAT1, XIRP2, KIF18B, FAAP24, AGER, PAK3, PRODH2, H2AC16, WNT8A, PAOX, PCDHB12, EXOC7, SH3D19, CNKSR2, GJA8, PLXNA1, SAP130, FGF18, SLC6A20, DOCK3, SNAP25, CASP7, PLEKHA7, API5, MYO15B, DNAH6, ENO2, SCFD2, SMARCA2, TMEM205, ROBO3, ASRGL1, ABCC9, CYB5A, NPLOC4, AUTS2, RASSF5, UBE2E1, CYFIP2, TNN, DDX3X, PCDHA5, SSPN, GAK, FMN2, EIF4G2, ZNF197, FREM2, ACACB, HIP1R, ZBTB37, MYO1A, PRPF8, PKD1, NCAPG, KCNH1, HDAC4, ZBTB41, REL, SF1, CCDC89, PLXND1, ZRANB3, BCLAF1, ADCY5, SPIN1, FNDC11, SORL1, MYRFL, KDM3B, ZSCAN12, GLE1, TUT1, LIG3, CYP26B1, MEF2D, ECEL1, ARMC3, TMEM87B, DDX60, ZNF844, MET, NID2, HEG1, TCF4, FOXP2, WNK2, MAST2, SEC14L5, PGAP6, JPH3, PPP2R5D, CBLL1, PTGIR, TMEM154, ARHGAP25, CHAMP1, ENOX1, COLQ, FLNA, CAMTA1, SMU1, ERICH3, CHD7, SETD4, MUC4, SOX2, ENAH, BACE1, MGAM, DNAH10, AOC2, GSPT2, PHF12, IZUMO3, MCL1, DNAJC1, ZNF778, BTN1A1, CDKAL1, ABCA13, KRT8, MADD, MTMR4, ADAMTSL1, MECP2, DNMT1, ZRANB1, F7, GCM1, FBL, KLHL27, NKX2-1, VKORC1, ANK3, TBL1XR1, RLBP1, FOXP1, VRK2, PRPH2, TERT, RBBP4, PKHD1L1, EHBP1, C1orf141, PCF11, SLC6A5, CIT, MMP9, LCMT2, SMTN, CLTC, ZMYM4, DST, SPOCK1, KLK3, CTSZ, GABRB2, PDE4DIP, EIF3L, LPAR1, GALNT8, ORC3, ATP2A2, GSE1, ECHDC2, ZMYND11, CD244, ESPL1, UGT3A1, CNTN5, SPSB1, DRC1, SPEN, MSL3, CTCF, BARD1, BBX, B4GALNT3, RNH1, ADAM30, RPH3A, SNPH, RYR2, PCDHB1, GAS2L2, COL8A1, KIF1A, HACL2, KLHL10, C18orf63, KIAA1549L, EVI5, MUC5AC, NLRP5, CACNA1A, LAMA4, TKT, SLC6A13, SNRPA, AHDC1, CDH23, MYCBP2, CBX5, DOT1L, OBSCN, ATF7, H3C1, KHK, COX11, ARHGAP20, ECH1, NF1, TRIM5, CCND3, MUC5B, RSL1D1, DNM1, NPAP1, SERPIND1, NIN, TSPYL1, PCDHGB3, LUC7L3, INO80, GIPC2, ZNF215, DNAH17, TBC1D4, CLPX, KCNQ2, TAF8, DUSP14, PROM2, ADCY2, LZTFL1, PRDM10, RBM33, GPAM, FHDC1, PPP3CB, RPS27A, SMARCB1, PODXL2, BAZ1A, SKAP1, PAX2, TMPRSS15, SGTB, RASGRP1, SAMD9, PARP15, TFRC, SPPL2B, DPP4, PTCHD1, DNAH12, SYNGAP1, ACTRT2, LRCH3, GABRB3, USP14, PECR, MYOM3, TJP2, ADCK5, KCNE2, CBL, ALS2CL, PGM1, CLRN2, ABCB5, EXOSC5, TMEM63C, CMIP, MARK1, ARHGEF26, PML, SMTNL2, UQCRC1, CTRB1, SLC13A1, SMARCD1, SEPTIN4
Column: NIHMS61402-supplement-Supplementary_Table_2.xlsx-Sheet1-Gene
Caption: novo variants (1,417 SNVs, 114 indels and 87 CNVs) in coding and non-coding regions (**Supplementary Tables 2**)

Genes (54): LARGE1, INPP4B, PIGV, FOXP1, TGIF1, ECE1, PXDN, ZNF536, PDXDC1, SPTAN1, CAMTA1, PLXDC2, GPATCH2, PARP8, TNRC18, MED15, OSTM1, CLN3, SPTBN1, NNT, FNBP1L, TRIO, ZNF143, DIAPH3, RETREG1, DENND6A, SLC2A9, TRMT2A, DDX46, FBXO11, CDK10, CLNK, TMEM129, KMT2A, ATXN2L, HIGD1B, RUNX1, KLHDC4, OTULINL, PRKN, ARID1A, ACR, GABARAP, KIF23, RPUSD3, ALPI, RFTN1, SCN2A, PRUNE2, PDIA2, EPC2, AUTS2, IL5RA, CHD7
Column: NIHMS61402-supplement-Supplementary_Table_3.xlsx-Sheet1-Gene
Caption: 114 indels and 87 CNVs in coding and non-coding regions (Supplementary Tables 2 and **3**)

Genes (5): TRIP12, NAA10, USP9X, KAT6A, ZBTB20
Column: emss-61402.nxml--Evidence
Caption: and functional plausibility. We identified 12 novel disease genes with compelling evidence for pathogenicity (**Table 2**)  Novel genes with compelling evidence for a role in DDCOL4A3BPPPP2R5DADNPPOGZPPP2R1ADDX3XCHAMP1BCL11APURADNM12 (2,0)

Genes (10): POGZ, DDX3X, BCL11A, PPP2R5D, PPP2R1A, DNM1, ADNP, CERT1, PURA, CHAMP1
Column: emss-61402.nxml--Gene

Genes (20): SAP130, NONO, FRYL, SMARCD1, DDX3X, BTBD9, CHD3, PSD2, PKN2, POGZ, DPEP2, ZRANB1, WWC1, DTWD2, SCGN, PSMD3, THNSL2, CNOT1, SETD5, ETF1
Column: NIHMS61402-supplement-Supplementary_Table_7.xlsx-Sheet1-Human_gene
Caption: perturbed embryonic and larval development (Figure 4, Extended Data Table 3, Supplementary Data and **Supplementary Table 7**)

Genes (159): IVD, CARD14, PTPN11, TCOF1, TRIO, CHD7, PAX2, NIPBL, CERT1, FAT4, KAT6B, NALCN, OBSL1, NKX2-1, MED12, ORC1, EP300, KANSL1, TECTA, SETBP1, DNM1, PHF8, BCOR, ATP1A3, CAMTA1, NSD1, CTNNB1, CTCF, GLI2, HSPG2, ARHGAP31, ABCC9, CHD8, STAMBP, B4GALT7, RECQL4, EPG5, SATB2, EZH2, SCN8A, FGD1, LRP2, FREM2, ATRX, SMARCA2, NRXN1, RAB3GAP2, GNAO1, EHMT1, FLNA, DDX3X, KCNQ2, WDR45, MCOLN1, SMARCB1, SRCAP, BBS7, PTCH1, EXOSC3, RARS2, CDKL5, GRIN2B, SYNGAP1, MEF2C, POGZ, TCF4, ADNP, MTR, SMC1A, KDM5C, KCTD7, RTTN, CBL, DDHD2, BBS2, CASK, TTC8, CEP152, GJA8, CPLANE1, SCN1A, PPP2R1A, SLC2A1, PCGF2, GSPT2, PLEC, SHANK3, NLGN3, KIF1A, GABRB3, CREBBP, CC2D2A, CHAMP1, HDAC8, PACS1, SLC9A6, LMBRD1, CEP290, TYR, EFTUD2, KDM6A, ALG13, AUTS2, CDT1, FLG, FBN1, NRXN2, COL3A1, HUWE1, MED13L, BBS9, COG1, GJB2, OCRL, PURA, MYCN, ZC4H2, BRAF, NPHS1, SPTAN1, BCL11A, FOXP1, FGFR2, ERCC6, FANCA, NF1, ARID1A, SOX2, ITPR1, HCFC1, COL1A1, SMARCA4, PAPSS2, PTCHD1, PQBP1, SRPX2, SMAD4, ARID1B, CHD2, PPP2R5D, STXBP1, PAX3, ANKRD11, ALMS1, COL11A1, CHM, MECP2, TBL1XR1, DHCR7, DYRK1A, MID1, KMT2A, FRMD7, SCN2A, HDAC4, PAK3, VPS13B, TRAPPC9, AASS
Column: NIHMS61402-supplement-Supplementary_Table_4.xlsx-Sheet1-Gene
Caption: We classified 28% (N=317) of children with likely pathogenic variants (**Supplementary Table 4**)

Genes (32): SMARCD1, TXNRD2, SAP130, PLEKHB2, FRYL, DDX3X, WWC1, ZRANB3, BTBD9, THNSL2, ANGEL2, ETF1, CHD3, RTKN2, PSMD3, POGZ, PKN2, ZRANB1, ECH1, HACL2, GRAMD1A, MAST2, NONO, CNOT1, DTWD2, RABGAP1L, DPEP2, AHDC1, EHBP1, SETD5, PSD2, SCGN
Column: NIHMS61402-supplement-Supplementary_Table_6.xlsx-Sheet1-Human_gene_name
Caption: LoF, de novo missense or biallelic LoF variants from exome sequencing (Supplementary Information and **Supplementary Table 6**)

Genes (25): ZRANB3, ANGEL2, TXNRD2, EHBP1, PKN2, NONO, RABGAP1L, SMARCD1, DDX3X, ZRANB1, BTBD9, GRAMD1A, PSMD3, ECH1, HACL2, ETF1, PLEKHB2, POGZ, DTWD2, CHD3, AHDC1, DPEP2, PSD2, THNSL2, SETD5
Column: NIHMS61402-supplement-Supplementary_Table_6.xlsx-Sheet1-Ensembl_ID
Caption: LoF, de novo missense or biallelic LoF variants from exome sequencing (Supplementary Information and **Supplementary Table 6**)

Paper: PMC5955210
